Source: Rummagene, which extracts columns of genes from supplementary tables. Genes are given as human symbols even where the study used another organism, and not in the table's order.

Genes (5): IL5 TBX21 IL13 IL4 HPRT1
Column: v1.xml-Table_I-Primer_Set

Paper: PMC4889130
